Gene lists read by software from the paper's tables and supplementary files (Rummagene). Names were converted to human gene symbols, whatever the organism studied; row order is not kept.

Genes (26): NFKB1 NLRP1 KMT2A TP53 RELA HIF1A RIPK1 GSN TP73 MAP3K14 PARP1 PSMA6 STING1 BCL6 KDR CCND1 IKBKE JUN JUND CHUK MUC1 MAPK14 AKT1 IKBKG NFKBIA IKBKB
Column: ECAM2021-5518750.nxml--Gene_name
Caption: 11 targets of “MOR” involved in the TNF signaling pathway respectively (as shown in **Table 3**)  Predicted target proteins of CR and MOR involved in the TNF signaling pathwayRAC-alpha serine/threonine-protein kinaseFASJUNNFKBIARELATNFRSF1ACASP8CHUKMKK6IKBKGMAPK14MAPK8MAPK9MAP3K14MAP3K8NFKB1NOD2IKBKBRIPK1

Genes (18): MAP3K8 MAPK8 RELA IKBKG TNFRSF1A MAP2K6 MAPK9 CHUK NFKB1 IKBKB NFKBIA MAP3K14 MAPK14 RIPK1 JUN FAS CASP8 NOD2
Column: ECAM2021-5518750.nxml--Protein_name

Paper: PMC8570864
